Paper: PMC4032371
Gene lists read by software from the paper's tables and supplementary files (Rummagene). Names were converted to human gene symbols, whatever the organism studied; row order is not kept.

Column: v1.xml-Table_1-Gene
Genes (5): GRIK1, DEPDC5, KIF1B, STAT4, MICA
